Gene lists read by software from the paper's tables and supplementary files (Rummagene). Names were converted to human gene symbols, whatever the organism studied; row order is not kept.

Genes (12): ADCY1 ADCY2 ADCY3 ADCY4 ADCY5 ADCY6 ADCY7 ADCY8 ADCY9 GNAI2 GNAQ GNAS
Column: 41598_2023_Article_34361.nxml--Gene
Caption: of 61 °C (AC1-AC10 genes) or 60 °C (Gα genes) for 30 s and 7**2**  Primer information for RT-PCRAC1AC2AC3AC4AC5AC6AC7AC8AC9AC10GNAI2GNASGNAQ

Paper: PMC10151359
